Paper: PMC11829117
Source: Rummagene, which extracts columns of genes from supplementary tables. Genes are given as human symbols even where the study used another organism, and not in the table's order.

Column: CNS-31-e70270-s003.xlsx-Supplementary_Table_2-Unnamed_21
Genes (79): ADCY10 ADCY3 ADCY5 AIG1 ANKRD13A ARPC3 ATP11A BANF2 C12orf76 CACNG3 CCDC144A CDH4 CDK13 CELF4 CEMIP2 COMMD7 CTIF CYFIP1 DAB2IP DHX37 DOP1B DYNC2H1 EFCAB6 FAABTP FBXO15 FGFR2 FOXO1 GLI4 GPRIN2 GRIA3 GTF3A HLA-DPB1 HUS1 LHFPL2 LIPN LRRTM4 MAD1L1 MADD MGAT5B MKS1 MSH3 MXRA7 MYOM2 NDST2 NUP160 OR4A16 OSCAR OVOL1 PCDHGA1 PCDHGA4 PCDHGB3 PDE11A PM20D1 PPP6R2 PRKCZ PSTK PTPN2 RADIL RASGRF1 REPIN1 RIN3 RSPH10B SGK2 SLC35F4 SLC39A4 SMYD3 SORBS1 SORCS2 SPATC1L SUFU TLE3 TNFRSF18 TNN TRABD2B UBL5 UST VPS35L ZBTB20 ZNF605
